Paper: PMC8898380
Gene lists read by software from the paper's tables and supplementary files (Rummagene). Names were converted to human gene symbols, whatever the organism studied; row order is not kept.

Column: nihms-1781184.nxml--Primer_name
Caption: FR4CD44CD73IFNγGAPDHFOXP3HELIOSKi-67
Genes (5): IKZF2, NT5E, CD44, GAPDH, FOXP3
